Paper: PMC7764045
Source: Rummagene, which extracts columns of genes from supplementary tables. Genes are given as human symbols even where the study used another organism, and not in the table's order.

Column: plants-09-01750.nxml--Targets
Caption: GBH. The docking scores between five compounds and six target proteins are represented in **Table 2**  Docking scores of the active compounds of GBH with their potential targetsAKT1CASP3MAPK1MAPK3NOS2PTGS2
Genes (6): AKT1 CASP3 MAPK1 MAPK3 NOS2 PTGS2

Column: plants-09-01750-s001.xlsx-Suppl_Table_4-Table_S4_Confidence_score_between_active_compounds_and_atherosclerosis-related_target_genes; plants-09-01750-s001.xlsx-Suppl_Table_5-Table_S5_Topological_analysis_between_active_compounds_and_atherosclerosis-related_target_genes_network
Caption: Click here for additional data file
Genes (215): ABCA1 ABCB1 ABCB11 ABCC1 ABCG5 ABCG8 ACACA ADIPOQ AHR AIFM1 AKT1 ALOX12 ALOX15 ALOX5 APOB APOE AR ARG2 ARNT ATM BACE1 BAX BCL2 BECN1 BID BIRC5 CA1 CA12 CA2 CA3 CASP3 CASP7 CASP8 CASP9 CAT CCL2 CCL3 CCL5 CCNB1 CCND1 CDK1 CDK2 CDK4 CDKN1A CDKN2A CFTR CHEK2 CHUK CKB CSF2 CSNK2A1 CTNNB1 CXCL10 CXCR4 CYBB CYCS CYP19A1 CYP1A1 CYP1A2 CYP1B1 CYP2B6 CYP2C8 CYP2C9 CYP2E1 CYP3A4 CYP7A1 DDIT4 DHCR24 DIABLO DIO2 DNMT1 EDN1 EEF1A1 EGF EGFR EIF2AK2 ERN1 ESR1 ESR2 F12 F3 FNDC5 FOS FOXP3 G6PD GADD45A GLRX GSK3B GSTP1 HCK HIF1A HMOX1 HSD11B2 HSF1 HSPA1A HSPA4 ICAM1 IGF1R IGF2 IGFBP3 IL10 IL17A IL1B IL2 IL4 IL6 INS ITGA2 JUN KCNMA1 KEAP1 LEPR LMNB1 MAOA MAP2K1 MAPK1 MAPK14 MAPK3 MAPK8 MCL1 MMP1 MMP2 MMP3 MMP9 MSMO1 MTTP MYC NFE2L2 NFKB1 NFKBIA NFKBIB NME2 NOS1 NOS2 NOS3 NOTCH1 NPC1L1 NPY1R NQO1 NR1I2 NR1I3 NT5E PARG PARP1 PDGFB PDX1 PIK3CA PIK3CG PIM1 PKM PLAT PLAU PNLIP PON1 POR PPARA PRKCA PRKCB PTGES PTGS1 PTGS2 PTHLH PTK2 PYGB PYGM RAF1 RB1 RELA REN RETN RPS6KA5 SERPIND1 SERPINE1 SIRT1 SLC22A11 SLC2A1 SLC2A2 SLC2A4 SLCO1B1 SP1 SQLE SRC SREBF1 SREBF2 STAT1 STAT3 SULT1E1 SYK TBK1 TFAM TGFA TGM2 TLR2 TLR4 TLR6 TNF TNFRSF10B TNFRSF11B TNFSF10 TNFSF11 TP53 TRPA1 TRPM7 TYR UGT1A1 UGT1A10 UGT1A3 UGT1A5 UGT1A7 UGT1A8 UGT1A9 VCAM1 VEGFA XBP1 XDH
